Paper: PMC12203008
Gene lists read by software from the paper's tables and supplementary files (Rummagene). Names were converted to human gene symbols, whatever the organism studied; row order is not kept.

Column: bvaf096.nxml-Table_1-Genes
Genes (21): FGF1 FGF10 FGF11 FGF12 FGF13 FGF14 FGF16 FGF17 FGF18 FGF2 FGF20 FGF21 FGF22 FGF23 FGF3 FGF4 FGF5 FGF6 FGF7 FGF8 FGF9
